Paper: PMC5608645 (part 1 of 2)
Gene lists read by software from the paper's tables and supplementary files (Rummagene). Names were converted to human gene symbols, whatever the organism studied; row order is not kept.

Column: mp201715x3.xlsx-DEgenes-Voineagu_downregulated
Caption: Click here for additional data file
Genes (552): AARS1, AARSD1, ABCA5, ABCB10, ABCB9, ABCC12, ABCF1, ABCF3, ABCG2, ABHD14A, ABLIM2, ABTB1, ACBD6, ACLY, ACOT4, ACTL6B, ACTR1A, ACTR1B, ACTR6, ADCYAP1, ADPRHL1, ADRM1, ADSS2, AFG3L2, AHI1, AIFM1, ALG13, ALKBH3, ALOX12B, AMY2B, ANAPC4, ANKRD29, ANKRD39, ANO1, AP3B2, APBA2, APBB3, APEH, ARFGAP1, ARHGEF11, ARHGEF4, ARIH2, ARL4C, ARMCX5, ASB13, ASIC3, ASTE1, ATG7, ATG9A, ATP1A1, ATP5F1A, ATP5F1D, ATP5MC1, ATP5MF, ATP5PD, ATP5PF, ATP6AP1, ATP6V0D1, ATP6V0E2, ATP6V1E1, ATPAF1, ATRNL1, B4GALT6, BACC1, BAIAP2L2, BBS7, BEND5, BEX4, BIRC6, BOLA3, BSCL2, C1orf74, C3orf18, C6orf136, CAAP1, CABP1, CABYR, CACNA2D3, CACNB1, CACNG2, CADPS, CADPS2, CAMK1G, CAMK2G, CAND2, CAP2, CAPNS1, CAPRIN2, CBLN2, CCDC12, CCDC136, CCDC25, CCNQ, CCT6B, CD247, CDC37, CDK5RAP1, CELSR2, CFAP91, CGREF1, CHCHD4, CHGA, CHRM1, CHST8, CIRBP, CKMT1A, CLUL1, COA1, COIL, COMMD1, COPG1, COPS3, COPS6, COPS7A, COQ10A, COQ3, COQ6, CORO2A, CORT, COX7A1, CPLX1, CPLX2, CPSF3, CRH, CTPS1, CTSF, CUL3, CYC1, CYP2E1, CYTH2, DCTN2, DCUN1D2, DDB1, DECR2, DEPDC5, DGUOK, DHDDS, DHPS, DHRS7B, DHX30, DHX35, DHX38, DIPK1B, DIRAS1, DLK2, DNAI7, DOP1A, DPP10, DPP8, DUS2, E4F1, EBNA1BP2, EDN3, EID1, EIF2AK1, EIF2B1, EIF3K, EIF5A2, EIF6, ELMO1, ELP2, ENTPD3, ENTPD6, EOLA1, EPHB6, EPS15, ERLEC1, EXOC3, EXOSC9, EXTL2, F8A1, FAAH, FAHD2B, FAM216A, FAM241B, FAM43B, FAR2, FARSA, FASTKD4, FBXO44, FEN1, FGF9, FH, FIBP, FNDC4, GAD1, GAD2, GALE, GALNT17, GARNL3, GBA2, GFM1, GFRA2, GGNBP2, GLCE, GLMN, GLS2, GMPR2, GNB5, GNG3, GOLGA6B, GOT1, GPATCH3, GPLD1, GPN2, GPRASP2, GPS1, GRINA, GRK6, GRM8, GSS, GSTO2, HACL1, HAGH, HAPLN4, HARS1, HARS2, HBQ1, HCN1, HINT2, HMCES, HMGB3, HSPA14, HYLS1, ICA1, ICMT, IDH3A, IDH3B, IDH3G, IMMT, IMP4, INCENP, INPP5J, IPCEF1, IQSEC1, JADE1, KAT7, KATNB1, KCNAB1, KCNF1, KCNS3, KIAA0513, KIF17, KLHDC2, KLHDC4, KLHDC9, KLHL42, KPNA5, KRT222, KYAT3, LAMB1, LARS1, LCMT1, LCN8, LDHC, LGI3, LIMK1, LIN7B, LINS1, LRFN2, LRRC20, LYRM4, MAGED2, MAGEE1, MAGI3, MANSC1, MAP6, MAPK10, MDH2, ME3, MED6, METTL13, MICOS13, MLIP, MOCS1, MPP2, MRPL11, MRPL12, MRPL15, MRPL16, MRPL2, MRPL22, MRPL4, MRPL55, MSANTD3, MTBP, MTX1, MXRA7, MYBBP1A, MYBPC1, MYG1, MYH7B, MYL6B, MYOZ3, NAE1, NANS, NAP1L5, NCALD, NDEL1, NDRG4, NDUFA13, NDUFA9, NDUFAF1, NDUFAF5, NDUFB7, NDUFB8, NDUFS3, NDUFV2, NEDD8, NEFH, NEUROD6, NFX1, NGEF, NICN1, NIPSNAP2, NLE1, NME1, NME5, NMRAL1, NNAT, NOMO2, NPLOC4, NPM2, NRDC, NRSN2, NSMCE2, NTAQ1, NUAK1, NUDT22, ODAD4, OGDHL, OLA1, OSBPL3, OTUB1, OVOL2, OXA1L, OXCT2, OXR1, PACRG, PANK4, PANX2, PARL, PARN, PCDHA5, PCDHB2, PCDHB4, PCGF6, PCP4, PCSK1, PDHB, PDZD7, PELI3, PEX14, PEX16, PFKP, PGBD1, PHB2, PHKG2, PIAS2, PIGS, PIGZ, PITRM1, PKNOX2, PLEKHJ1, PLPP6, PLPP7, PNMA3, PNMA6A, POLR3C, POLRMT, POMGNT2, PPEF1, PPHLN1, PPME1, PPOX, PPP1R2, PPP1R3F, PPP1R7, PPP2R2B, PQBP1, PRCC, PRDM2, PREP, PRKAA1, PRKAB1, PRMT5, PRMT8, PRPF19, PRPF8, PSMB4, PSMD1, PSMD2, PSMG1, PTH2R, PUS7, PVALB, PYM1, RAB37, RAB4B, RABEPK, RANBP1, RARRES1, RARS1, RBFOX1, RBFOX2, RCAN2, RCOR3, RELL2, RGS7, RNF126, RNFT2, RNMT, RPUSD1, RPUSD3, RRP36, RTL8C, RTN4IP1, RWDD2A, SAMM50, SATB1, SCAMP5, SCN1B, SCYL3, SDHA, SEH1L, SENP2, SERGEF, SF3A1, SFI1, SFTPD, SHD, SIRT5, SLC25A12, SLC25A27, SLC29A1, SLC30A5, SLC33A2, SLC35A2, SLC35B4, SLC45A1, SLC67A1, SLC6A17, SLK, SLTM, SLX1A, SMUG1, SNCG, SNORC, SNRNP25, SNRNP40, SNRPA1, SNRPB, SNU13, SNX17, SPACA9, SPAG7, SPARCL1, SPATA7, SPTSSB, SRA1, SRP68, SST, ST8SIA5, STAMBPL1, STAT4, STN1, STXBP1, SUGP1, SUPT16H, SUV39H1, SVBP, SVOP, SYNGR1, SYT11, SYT12, SYT5, TARBP1, TBC1D7, TCEA2, TCEAL4, TDP1, TDRKH, TESC, TEX10, TH, THAP7, THOC5, TM7SF2, TMEM25, TMEM62, TMUB2, TMX4, TOP2B, TOPBP1, TOX2, TPK1, TRAPPC1, TRMT11, TRO, TRPC1, TRPC4AP, TSC2, TSNAX, TTC1, TTC13, TTC19, TUBG1, TUBG2, TUBGCP5, TXNDC9, UBE2J1, UBLCP1, UBQLN2, UCHL5, UGGT2, UQCRC1, UROD, USE1, USP11, USP34, USP5, UTP4, VAMP1, VDAC3, VGF, VILL, VPS11, VPS16, VPS33A, VPS52, VPS8, VSNL1, WDR46, WDR47, WDR54, XPO6, XRCC1, XRCC6, ZBTB24, ZFAND2B, ZFP2, ZGPAT, ZNF18, ZNF226, ZNF25, ZNF329, ZNF365, ZNF385B, ZNF576, ZNF622, ZNF77, ZNF839

Column: mp201715x3.xlsx-DEgenes-Voineagu_upregulated
Caption: Click here for additional data file
Genes (438): AAMDC, ABCA1, ABHD4, ACKR3, ACOX1, ADA2, ADGRG1, ADIPOR1, ADM, AEBP1, AFF1, AGPS, ALAS2, ANTXR2, ANXA11, AP3M1, APAF1, APOC2, AQP4, ARB2A, ARHGAP30, ARRDC3, ARRDC4, ASB6, ASXL2, BACE2, BAG3, BAZ1B, BBX, BCCIP, BCL3, BCL6, BIN3, BRPF1, BST2, BTG1, BTN2A2, C19orf25, C1QC, C1QL1, C3AR1, C5AR1, CA12, CACHD1, CADM1, CALN1, CALR, CALU, CAP1, CARHSP1, CASK, CBFB, CBL, CCDC50, CCNG1, CD14, CD300A, CD53, CD74, CD81, CD86, CD93, CD99, CDA, CDC16, CDIP1, CDK2, CDK2AP2, CDKN1A, CEBPA, CEBPB, CEBPD, CEP104, CEPT1, CFH, CFLAR, CHSY1, CLDN15, CLIC1, CMIP, CMTM3, CMTM7, CNIH4, CNPY3, COBL, COL8A1, COLGALT1, COMMD2, COXFA4L3, CPNE3, CREBBP, CSF1R, CSF2RA, CSF3R, CTSS, CUX1, CXCL16, CYP2U1, DBX2, DCAF12, DCAF7, DDIT4, DDR2, DEF6, DFFA, DISP1, DMD, DNAJB1, DNAJB6, DNAJC15, DOK2, DPYSL3, DSC2, DTNA, DTX2, DUSP18, DUSP23, DYNLT1, ECHDC3, EHD2, EIF2AK2, ELF1, ELK1, EML4, EMP1, EMP3, ENTPD1, EXD2, EXOG, EYA2, FAM111A, FAM120A, FBXL20, FBXO27, FBXO8, FGD3, FXR1, FYN, GABRE, GADD45G, GALM, GANAB, GBP2, GEMIN8, GLDC, GLIS3, GNA13, GNB4, GNS, GPNMB, GPSM3, GSPT1, GYPC, H1-2, H2AC6, H2BC21, H2BC5, HADH, HDGF, HEY2, HIBCH, HLA-DMA, HLA-DRB3, HMG20B, HMOX1, HSP90AA1, HSP90B1, HSPA1A, HSPA5, HSPB1, HSPD1, ID3, IDH1, IER3, IFI6, IFNAR1, IFNGR1, IFRD1, IGF2R, IGFBP5, IGFBP7, INAVA, INPPL1, IRAG1, IRF2BP2, ISG20L2, ISOC2, ITGA5, ITGAV, ITGB5, ITPRIP, JAM2, JMJD6, JUN, KANK1, KATNAL2, KCNN3, KIAA0930, KLF15, KLHL1, KLHL36, KMT2C, KMT5A, LAPTM5, LAT2, LCP1, LHFPL2, LHX2, LILRB3, LIX1L, LMAN2L, LRCH2, LRRN1, LST1, LY96, LYN, M6PR, MAFA, MAP3K20, MARCHF3, MBNL1, MCL1, MDK, MERTK, MGARP, MIER1, MKNK2, MKRN2, MLKL, MOB3C, MRPL52, MRPL55, MS4A7, MSN, MTHFD2, MTMR11, MTSS1, MXD1, MXD4, MYH9, NCBP1, NCKAP1L, NCOA6, NECAP2, NEO1, NFATC1, NFE2L2, NFKBIZ, NIBAN1, NIBAN2, NPL, NQO1, NRAS, NUDT3, NUDT5, NXN, OSBPL11, P3H2, P4HA1, PABPC1, PABPC4, PAICS, PALLD, PAPOLA, PARVG, PBX3, PBXIP1, PCOLCE2, PDIA6, PDK4, PDYN, PEA15, PELI1, PELI2, PGLS, PHACTR2, PHF21A, PIK3R2, PIM1, PKNOX1, PLAT, PLEKHA4, PLIN2, PLOD1, PLOD2, PLOD3, PLXDC2, PM20D2, PNPO, PNRC2, POU3F2, PRCP, PRRX1, PSMF1, PTBP3, PTPRZ1, PTTG1IP, QKI, RAB13, RAB23, RAB29, RAB3IL1, RAB8B, RAB9A, RAVER1, RBM12B, RBM17, RBM38, RBM4B, RGL2, RGS2, RHBDF2, RHPN2, RIT1, RNASET2, RNF114, RNF135, RNF43, ROM1, RPL12, RPL18A, RPL30, RPL4, RPLP1, RPN2, RPS15A, RPS16, RPS19, RPS2, RPS6, RRAGD, RRP15, RRP7A, S100A10, SAR1B, SART1, SAT1, SBF2, SCCPDH, SCIN, SDC2, SDF2L1, SERF2, SERP1, SERPINH1, SERTAD1, SERTAD2, SERTAD3, SFMBT2, SFT2D1, SGCB, SH2B3, SH3TC1, SHMT2, SIPA1, SKP2, SLA, SLC16A3, SLC16A9, SLC29A3, SLC2A5, SLC35F5, SLC39A1, SLC40A1, SLC41A1, SLC4A7, SLC5A3, SLC7A5, SLC9A9, SMAD4, SMAD5, SNAP23, SOCS4, SOX4, SPCS3, SPI1, SRPX, STAG2, STEAP3, STK38, STON1, STX2, SUPT3H, SURF4, TAGLN2, TCEA3, TCIRG1, TDP1, TGIF1, TGM2, THBS4, TLN1, TLR4, TLR5, TMCO1, TMED5, TMED9, TMEM100, TMEM156, TMEM176A, TMEM47, TMEM51, TMX1, TNFRSF10B, TNFRSF1A, TNPO1, TRIM33, TSEN34, TXNIP, UBE2C, UGDH, UNG, UPP2, USP3, USP37, VCAN, VGLL4, VHL, VKORC1, WAS, WASF2, WDR1, WEE1, WLS, WTAP, XPO1, XPR1, YBX1, YBX3, ZBTB40, ZFHX3, ZFP36L1, ZFR, ZMIZ1, ZMYND15, ZNF326, ZNF548, ZNF618

Column: mp201715x3.xlsx-DEgenes-Gupta_downregulated
Caption: Click here for additional data file
Genes (668): ABHD12, ABLIM2, ACAP3, ACHE, ACOT7, ACTL6B, ACTR3B, ACYP1, ADCYAP1, ADRA1B, AEBP2, AGK, AKIP1, AKIRIN2, AMPD2, ANAPC15, ANAPC2, ANKRD13D, ANKRD24, ANKRD39, ANKRD42, ANKRD54, ANKS3, AP2A1, AP3B2, APBA2, AQP11, ARF5, ARHGDIG, ARHGEF11, ARHGEF4, ARL4D, ARMC8, ARMCX4, ARPP21, ASGR1, ASPHD1, ATG16L2, ATG4D, ATL1, ATP13A2, ATP1A1, ATP5IF1, ATP6V0C, ATP6V0D1, ATP6V1H, AUNIP, B9D2, BASP1, BBS5, BCL11A, BEND5, BFSP1, BICDL1, BICDL2, BIN3, BORCS5, BRF1, BRF2, BRINP3, BRSK1, BRSK2, BTBD10, C17orf107, C1QTNF4, C2orf80, C3orf80, CA4, CA7, CABP1, CACNA1B, CACNA1C, CACNA1F, CACNB1, CALY, CAMK1, CAMK2N2, CAMTA2, CAND2, CASKIN1, CBARP, CBLL1, CBLN4, CCDC106, CCDC13, CCDC136, CCDC184, CCDC85B, CCK, CCKBR, CCM2, CD163L1, CD99L2, CDH22, CDK5R2, CEP170B, CFAP184, CFAP410, CFAP46, CFAP52, CFAP74, CGREF1, CHAF1A, CHGA, CHGB, CHIC1, CHMP4B, CHPF2, CHRNA2, CITED2, CKB, CKMT1A, CLASP1, CLEC2L, CLSTN1, CLSTN3, CLTB, CNTNAP2, COA1, COL12A1, COL26A1, COPS7B, CORT, CPLX1, CPLX2, CPNE9, CRADD, CRH, CRTAC1, CSMD1, CSMD3, CSTF2, CTBP1, CTIF, CTXN2, CYP2E1, CYP46A1, CYS1, CYTH3, DAGLA, DCBLD2, DDX50, DENND1A, DGKZ, DHRS11, DHX30, DHX35, DIPK1B, DIRAS1, DLG3, DLGAP3, DLK2, DLX6, DNAAF1, DNAJA3, DNAJC5, DOC2A, DPP10, DRC4, DTD1, DUSP8, DYRK1B, E2F1, EDC4, EEF1A2, EFCAB7, EFCC1, EFHC1, EHBP1, EIF3C, EIF4E1B, EIPR1, ELFN1, EML2, EMX1, ENTPD6, EPG5, EPS15L1, EVL, EXD3, EXTL1, FABP3, FADS6, FAM131A, FAM3C, FARS2, FARSA, FAXC, FBLL1, FBLN7, FBXO9, FBXW5, FCHSD1, FDPS, FGF22, FGF9, FHOD3, FIP1L1, FKBP8, FLYWCH2, FMNL1, FOXRED1, FRMPD4, FSD1, FSTL4, FUS, FXYD7, GABPB1, GABRD, GAD2, GALNT17, GET4, GFOD2, GGN, GGT7, GLOD4, GLRB, GLS, GLS2, GLT1D1, GMPR2, GNB5, GNE, GNG13, GNL3, GOT1, GPN2, GPR173, GPR68, GPRIN1, GRIK1, GRIN1, GRIP2, GRK2, GRK5, GRK6, GRM4, GSG1L, HABP4, HAGH, HAGHL, HARS1, HAS1, HCN1, HCN2, HECW1, HIPK4, HIRA, HIVEP2, HMCES, HMOX2, HNF1A, HNRNPD, HPCA, HSPBP1, ICA1, IDH3A, IFT122, IFT54, IGFBP2, IGHMBP2, IGSF21, IMP3, INCENP, INO80B, INPP5J, INSIG2, INSYN1, IQSEC2, IQSEC3, ITPKA, JAKMIP1, KATNB1, KAZALD1, KCNAB3, KCNB2, KCNC2, KCNC3, KCNG2, KCNH2, KCNH3, KCNIP3, KCNJ4, KCNN2, KCNQ5, KCTD1, KCTD13, KHDRBS2, KHK, KIF17, KIFC2, KIFC3, KLC2, KLC4, KLHDC10, KLHL22, KREMEN2, LHFPL4, LIMK1, LIN7B, LMTK2, LMTK3, LNP1, LPCAT4, LRFN1, LRFN2, LRFN3, LRFN4, LRFN5, LRP3, LRRC20, LRRC45, LRRC4B, LRTM2, LYNX1, LZTS1, MAD1L1, MADD, MAEA, MAGED1, MANSC1, MAP7D2, MAPK13, MAPK8IP3, MAPK9, MAPRE3, MARCHF4, MAST1, MAST2, MAST3, MATK, MCF2L, MCOLN1, MDH1, MECR, MED10, MGAT5B, MIB2, MICAL2, MLST8, MMP17, MMP24, MOCS3, MORN3, MPND, MPPED1, MRFAP1L1, MRM3, MRNIP, MRPS26, MTUS2, MVK, MYADML2, MYBBP1A, MYG1, MYH10, MYH7B, MYO15A, MYPOP, MZF1, N4BP3, NAP1L5, NBEA, NCALD, NCKIPSD, NDEL1, NDUFS1, NECAB2, NEFH, NEFL, NEFM, NELL1, NETO1, NEURL4, NEUROD6, NGEF, NKD2, NMNAT2, NNAT, NOC2L, NOL7, NOMO1, NOMO2, NOXA1, NPAS1, NPM2, NPPC, NR3C2, NREP, NRGN, NRN1, NRSN1, NSMCE2, NSUN2, NUDC, NUDCD3, NUDT18, NUDT22, NUP93, NXPH1, NYAP1, OCIAD2, OGDHL, OLFM3, OSBP2, OSCP1, PACSIN1, PAK1, PAM16, PANX2, PARD6A, PARP2, PASK, PCP4, PCP4L1, PCSK1N, PDZD4, PDZD7, PENK, PEX14, PEX16, PFKP, PGAM1, PGBD5, PGP, PHACTR1, PHOSPHO1, PI4K2A, PI4KA, PIAS2, PIN1, PITHD1, PITPNM1, PKM, PLD3, PLEKHA6, PLEKHG5, PLPP7, PMS1, PNMA3, PNMA8B, PODXL2, POLB, POLR2E, PPFIA3, PPL, PPM1H, PPME1, PPP1R12C, PPP1R14C, PPP1R3F, PPP1R7, PPP2R5D, PPP5C, PPP6R1, PPP6R2, PQBP1, PRDM11, PRELID3A, PREP, PRKAR1B, PRMT7, PRMT8, PROSER1, PRSS27, PRSS3, PSD, PSMG1, PSPC1, PTGES2, PTK2B, PTMS, PTPN5, PTPRN, PTPRN2, PVALB, PWWP2B, QPCTL, RAB3A, RAB40C, RABL2B, RAD18, RAI1, RAMACL, RANBP9, RASGRF1, RASGRP2, RBFOX1, RBFOX3, RBX1, RECQL4, REEP2, RELL2, RET, REXO1, RGS12, RGS6, RGS7, RHBDL1, RHEBL1, RHOBTB2, RIMKLA, RIPOR1, RNF123, RNF157, RNF168, RNF208, RPH3A, RPS26, RTN4R, RTN4RL1, RUSC2, SAFB, SAMD14, SARM1, SBK1, SCAF1, SCN1B, SCRT1, SCYL1, SDHA, SDK1, SDR16C5, SEC61A2, SELENOH, SEMA6B, SEPTIN5, SERP2, SETD1A, SGSM3, SH3GLB2, SHC3, SHD, SLC25A22, SLC30A4, SLC32A1, SLC45A1, SLC45A4, SLC4A1AP, SLC66A2, SLC6A7, SLC7A4, SLC7A8, SLITRK2, SMARCB1, SMPD3, SNAP25, SNCB, SNRPA1, SNRPB, SNRPN, SNX25, SPAG7, SPATA2L, SPEF1, SPHK2, SPIDR, SPMIP6, SPNS2, SPON2, SPRN, SPRYD7, SPTAN1, SPTB, SPTBN2, SPTBN4, SSBP4, SST, STAM, STAR, STK32C, STRN4, STS, STUB1, STX1B, STXBP1, SVOP, SYBU, SYNDIG1, SYNE1, SYNGR3, SYP, SYT1, SYT12, SYT3, SYT5, TAC3, TACC2, TAF15, TAGLN3, TAOK2, TBC1D25, TBC1D9, TBCC, TBCD, TBP, TCEAL5, TCERG1L, TCHH, TEDC1, TEDC2, TESC, TESPA1, TGFBR3L, TGFBRAP1, THEM6, THOC3, THOP1, TICAM1, TIPRL, TIRAP, TMEFF2, TMEM132D, TMEM151B, TMEM175, TMEM179, TMEM240, TMEM266, TOLLIP, TOX2, TPBG, TPM3, TPRKB, TRAPPC12, TRIM3, TRIM54, TSLIG3C, TTL, TUBA4A, TUBG1, TUBG2, TUBGCP5, UBALD1, UBOX5, UBXN11, UNC5A, UQCC1, UQCRC1, UROS, USP11, USP43, VAC14, VGF, VIPR2, VKORC1L1, VPS26B, VPS51, VSTM2L, VWC2, WASF1, WDR13, WNK2, ZBTB45, ZC3H18, ZCCHC3, ZFYVE19, ZGPAT, ZNF169, ZNF174, ZNF226, ZNF385B, ZNF503, ZNF628, ZNF653, ZNF821, ZNF837, ZNF839, ZSCAN1

Column: mp201715x3.xlsx-DEgenes-Gupta_upregulated
Caption: Click here for additional data file
Genes (560): ABHD14B, ACAP2, ACSL1, ADA, ADCYAP1R1, ADD3, ADGRG1, AEBP1, AGT, AGTRAP, AHNAK, AIF1L, AK4, ANKRD13A, ANKRD17, ANXA1, ANXA2, APH1A, APLNR, APOL1, APOL3, AQP1, ARAF, ARF4, ARHGAP19, ARHGAP5, ARHGEF12, ARHGEF26, ARID3A, ASAP3, ATL3, ATOH8, ATP2B4, ATP6V0E1, B2M, BAG3, BAZ1A, BCL6, BGN, BST2, BTN3A2, C1QB, C1R, C1S, C1orf54, C2CD2, C3, C5orf24, C9orf78, CA12, CACFD1, CACUL1, CALCOCO2, CALU, CANX, CAP1, CAPN2, CARHSP1, CCDC167, CCDC50, CCDC88A, CCND3, CD151, CD44, CD59, CD63, CD81, CD99, CDK2AP2, CDKN1A, CEP95, CFLAR, CHD4, CHD9, CHI3L1, CHST3, CLDN5, CLIC1, CLIC4, CLN5, CLU, CMTM3, CNN3, CNOT2, CNPY3, COA3, COL27A1, COL6A1, COLEC12, COPS9, COPZ1, COPZ2, CPNE2, CRAT, CREB1, CREB5, CSF1, CSTB, CTDSP1, CTDSP2, CTDSPL2, CTSZ, CWF19L2, CYBA, CYBC1, DAD1, DBI, DDAH2, DDIT4, DEPP1, DHRS3, DHX34, DNAJB1, DNAJB2, DNAJC15, DOK1, DPYSL3, DTNA, DTX3L, ECE1, ECHS1, EFEMP2, EFNA1, EGLN2, EHD2, EIF1, EIF4EBP1, ELL2, ELOVL5, EMG1, EMID1, EMP2, ENG, ENTPD2, EPC1, EPHX1, EPHX2, EYA3, FAM111A, FAM120AOS, FAU, FCER1G, FCGBP, FCGR3A, FCGRT, FERMT2, FGF11, FLNA, FNIP2, FTL, FTSJ3, GAL3ST4, GALM, GALNT15, GAREM1, GATM, GCA, GDI2, GDPD2, GGT5, GLIPR2, GLUD1, GNA13, GNAI3, GNG12, GPBP1, GPM6B, GPSM3, GPT2, GRN, GSDMD, GSPT1, GSTP1, GYPC, H1-2, H3-3B, HAMP, HBA1, HDAC1, HEBP2, HELZ, HK2, HMG20B, HMOX1, HPS5, HSD17B10, HSD3B7, HSPB1, HSPB8, HVCN1, ID1, ID3, IFI35, IFI44, IFI44L, IFI6, IFIT3, IFITM1, IFITM2, IFITM3, IFNAR1, IFRD1, IGFBP5, IGSF9B, IL10RA, IL13RA1, IL17RA, IL1R1, IL6R, IMPDH2, INPPL1, IRAG1, IRF7, IRS2, ISCA2, ISG15, ISG20, ITGB2, ITPKB, ITPRIPL2, ITSN2, JMJD6, JTB, KARS1, KDELR2, KHNYN, KIAA0930, KLF6, KLHL36, KRTCAP2, KTN1, LAMP1, LAP3, LAPTM4A, LAPTM5, LAT2, LGALS3, LGALS3BP, LGALS9, LGI4, LIFR, LIMCH1, LIMK2, LIMS1, LITAF, LIX1L, LMAN1, LPIN1, LRIF1, LRP10, LRRC1, LRRC58, LSM2, LST1, LYL1, MAD2L2, MAP3K2, MAP3K20, MAPKAPK2, MAPKAPK3, MAPRE2, MBOAT2, MCCC2, MCL1, MCUB, MDK, MED13L, MEPCE, METRNL, METTL9, MFNG, MGST1, MIEN1, MIX23, MKNK2, MLEC, MON1B, MOV10, MPST, MRPL20, MSRB1, MT1E, MT1M, MT1X, MT2A, MTPN, MVP, MX2, MYL6, MYLK, MYO1C, MYO1F, MYO9A, NAMPT, NDP, NDUFAF8, NECAP2, NEK6, NFATC1, NFE2L2, NFIA, NFIB, NFKB2, NINJ1, NLRC5, NME4, NPC2, NQO1, NRM, NTSR2, NUP62, NUPR1, NXN, OAS1, OAS3, OSGIN1, OST4, P3H4, P4HA1, PAK2, PALLD, PARP14, PAX6, PBXIP1, PCBD1, PDLIM2, PDLIM4, PDYN, PEA15, PFKFB3, PFN1, PGGHG, PHYKPL, PICALM, PIK3R2, PIM1, PITPNC1, PLAAT4, PLCB3, PLCD1, PLD2, PLEKHA4, PLOD1, PLOD2, PLXNB2, PM20D2, PML, PODXL, POLDIP3, POLR2H, POLR2L, POLR3D, POU2F2, PPDPF, PPIF, PPP1R18, PRDX1, PRDX6, PREB, PRKAR2A, PRKD2, PSMB8, PSME1, PTBP1, PTCHD1, PTTG1IP, PXN, RAB10, RAB29, RAB31, RAB34, RAP1A, RBCK1, RBM14, RBM22, RBPJ, RELA, REST, RGL2, RGS17, RHOC, RHOQ, RIN2, RNASEH2C, RNPEPL1, RO60, ROBO3, ROM1, RPL10, RPL10A, RPL11, RPL12, RPL13, RPL23, RPL23A, RPL27A, RPL35A, RPL36, RPL8, RPLP2, RPN2, RPS13, RPS15A, RPS16, RPS19, RPS21, RPS23, RPS24, RPS6KA1, RPS8, RRAGD, RRAS, RUNX1T1, S100A10, S100A11, S100A16, S100A6, SAMD1, SAMHD1, SCUBE3, SELENOK, SELENON, SELENOW, SERPINA1, SERPINB1, SH3BP4, SHC1, SIPA1, SIRT2, SLC11A1, SLC12A7, SLC16A3, SLC16A8, SLC18B1, SLC25A37, SLC2A4RG, SLC35A4, SLC39A1, SLC43A1, SLC44A2, SLC75A1, SLC7A11, SLCO2B1, SMAD2, SMARCA5, SMARCD2, SMC4, SNAPIN, SNRPA, SNRPB2, SNTB2, SON, SORBS1, SOWAHC, SOX2, SOX4, SP110, SREK1IP1, SRGN, SRI, SRRM2, SSR3, STAB1, STAG2, STARD8, STAT1, STAT2, STAT3, STOM, STON2, STX10, STXBP2, SYDE1, SYS1, TAF10, TAGLN2, TAP1, TBCK, TCF12, TCF4, TEX261, TGFB2, TGFB3, TGIF1, TIMP1, TIMP2, TMBIM1, TMBIM6, TMED10, TMED5, TMED9, TMEM147, TMEM176A, TMEM176B, TMEM181, TMEM216, TMEM229A, TMEM258, TMEM263, TMEM47, TMEM9B, TNFRSF1A, TNFRSF1B, TPP1, TPT1, TREM2, TRIM22, TRIM25, TRIM47, TRIM56, TRIM69, TRIP10, TRMT112, TRPS1, TSN, TSPAN31, TSPAN4, TSPO, TTC17, TTC7A, TUBB2B, TYK2, TYMP, TYROBP, UBA52, UBA7, UBALD2, UBE2F, UBE2L3, UBE2L6, UBE2R2, UCP2, UQCR10, URM1, USP39, VAMP5, VASP, VEGFB, VKORC1, VSIR, WASF2, WDR1, WDR83OS, WFS1, WIPF1, WNK1, XRCC5, YIPF6, YTHDF1, YTHDF3, ZBTB44, ZC3HAV1, ZFP36L1, ZKSCAN1, ZNF302, ZNF395, ZNF703, ZNF766, ZNF83, ZNFX1

Column: mp201715x3.xlsx-ASDgenelists-LGD
Caption: Click here for additional data file
Genes (35): ADNP, ANK2, ANKRD11, ARID1B, ASH1L, ASXL3, BCL11A, CACNA2D3, CHD2, CHD8, CUL3, DIP2A, DSCAM, DYRK1A, FOXP1, GIGYF1, GRIN2B, KATNAL2, KDM5B, KDM6B, KMT2C, KMT2E, KMT5B, MED13L, NCKAP1, PHF2, POGZ, RIMS1, SCN2A, SYNGAP1, TBR1, TCF7L2, TNRC6B, WAC, WDFY3

Column: mp201715x3.xlsx-ASDgenelists-Missense
Caption: Click here for additional data file
Genes (145): ABCA13, ABCC5, ABI2, ABR, ACHE, ADCY5, ADGRV1, AGAP2, AHNAK2, AKR1C2, ANK3, ATIC, ATP10A, ATP2A1, C2orf42, CACNA1D, CACNA1H, CACNA1S, CCNB3, CCT4, CD151, CLASP1, CLCA2, CNGB1, CNTNAP4, COLEC12, CREBBP, CSMD1, DCAF4L2, DENND4A, DIS3L2, DISC1, DLX3, DNAH10, DNAH11, DNAH17, DNMT3A, DOCK7, EGFR, ELAVL3, EPHB1, FAM47B, FAT3, FBN1, GABRB3, GAPVD1, GLRA2, GNAS, GON4L, GSE1, HERC1, IQGAP3, ITPR3, KDM5B, KMT2C, KMT5B, KRABD3, LAMB1, LAMB2, LAMC3, LRP1, MAGEC1, MEGF11, MFRP, MICAL2, MUC16, MUC2, MUC4, MUC5B, MYH10, MYO1E, MYO5C, MYO7B, MYO9B, NAV2, NEB, NLRX1, NR3C2, NTNG1, NUP133, OBSCN, OTOGL, PEAR1, PKHD1, PLCG2, PLEKHA8, POGZ, POLQ, PPP5C, PRB4, PRKAR1B, PRKCA, PRKDC, PSME4, PTEN, PTGES, PTGFRN, PTK7, RDH8, RFX8, RGL1, RGMA, RIC1, RNPEPL1, RYR1, SASH1, SBF1, SCN11A, SCN1A, SCN2A, SETX, SGSM3, SLC6A1, SLC6A13, SLCO1C1, SLITRK5, SLX4, SPEN, SRCAP, SRGAP3, STK36, SYNE1, SYNGAP1, TAF6, TAOK3, TBCK, TENM2, TMEM94, TRIO, TRIP12, TRPM6, TRPV5, TRRAP, TSC2, TSNARE1, TTLL5, TTN, UBE3C, UBR4, UIMC1, UNC45B, VWCE, WDFY4, ZNF555, ZRANB3

Column: mp201715x3.xlsx-ASDgenelists-SFARI_High-Confidence
Caption: Click here for additional data file
Genes (16): ADNP, ANK2, ARID1B, ASH1L, ASXL3, CHD8, DYRK1A, GRIN2B, KMT5B, POGZ, PTEN, SCN2A, SETD5, SHANK3, SYNGAP1, TBR1

Column: mp201715x3.xlsx-ASDgenelists-SFARI_Syndromic
Caption: Click here for additional data file
Genes (46): ADNP, ADSL, AHI1, ALDH5A1, ANKRD11, ARID1B, ARX, ASXL3, CACNA1C, CDKL5, CHD2, CHD7, CNTNAP2, DEAF1, DHCR7, DMD, DMPK, DYRK1A, EHMT1, FMR1, HDAC4, HEPACAM, HOXA1, KCNJ10, KMT2A, MBD5, MECP2, NF1, NIPBL, NSD1, NTNG1, PCDH19, PTEN, RAI1, SCN1A, SETD5, SHANK3, SLC9A6, SYNE1, SYNGAP1, TSC1, TSC2, UBE3A, UPF3B, VPS13B, ZBTB20

Column: mp201715x3.xlsx-ASDgenelists-SFARI_Strong
Caption: Click here for additional data file
Genes (23): ANKRD11, BCL11A, CACNA1H, CACNA2D3, CHD2, CNTN4, CNTNAP2, CUL3, DEAF1, DSCAM, GABRB3, GRIP1, KATNAL2, KDM5B, KMT2A, KMT2C, MED13L, MET, MYT1L, NRXN1, PTCHD1, RELN, SHANK2

Column: mp201715x3.xlsx-ASDgenelists-SFARI_Suggestive
Caption: Click here for additional data file
Genes (67): ADA, ANXA1, APH1A, ASTN2, ATP10A, ATP2B2, AUTS2, AVPR1A, BCKDK, CACNA1D, CACNB2, CC2D1A, CDC42BPB, CEP41, CHRNA7, CNTNAP4, CTCF, CTNNB1, CTTNBP2, DIP2A, DISC1, EHMT1, ETFB, FOXP1, FOXP2, GIGYF1, GRIK2, HMGN1, ITGB3, KDM6B, KMT2E, LAMB1, LMX1B, MACROD2, MBD5, MYO9B, NAA15, NCKAP1, NLGN3, NLGN4X, NR3C2, NRXN3, OPHN1, OXTR, PAX5, PHF2, PON1, PRKCB, RBFOX1, RIMS1, SEMA5A, SETBP1, SHANK1, SLC38A10, SLC6A3, SPAST, TCF7L2, TMLHE, TNRC6B, TRIO, TRIP12, TRPC6, VIL1, WAC, WDFY3, ZBTB20, ZMYND11
